Paper: PMC12441314
Gene lists read by software from the paper's tables and supplementary files (Rummagene). Names were converted to human gene symbols, whatever the organism studied; row order is not kept.

Column: MCO2-6-e70375.nxml-TABLE_2-Receptor
Genes (5): SSTR2 SMO DRD1 CCR4 CXCR4
